Paper: PMC12003102
Gene lists read by software from the paper's tables and supplementary files (Rummagene). Names were converted to human gene symbols, whatever the organism studied; row order is not kept.

Column: JEV2-14-e70070-s001.docx-0-Primers_name
Genes (10): CYP1A1, TDO2, NQO1, IDO1, PDCD1LG2, SIGLEC15, AHR, TGFB1, CD274, IL10
